Paper: PMC7921109
Source: Rummagene, which extracts columns of genes from supplementary tables. Genes are given as human symbols even where the study used another organism, and not in the table's order.

Column: 41598_2021_Article_84483.nxml--Gene
Caption: Relative expression of bone-specific marker genes was assessed by semi-quantitative real-time PCR (see Table **2**)  Sequences of primers used for real-time PCRUBE2D2ALPLRUNX2COL1A1SP7DMP1SPARC
Genes (7): ALPL COL1A1 DMP1 RUNX2 SP7 SPARC UBE2D2
